Source: Rummagene, which extracts columns of genes from supplementary tables. Genes are given as human symbols even where the study used another organism, and not in the table's order.

Genes (30): NF1, ARID2, TP53, STK11, RBM10, CDKN2A, KEAP1, SETD2, RB1, KRAS, SMARCA4, NOTCH1, GRIN2A, ERBB4, FAT1, EGFR, ATM, PTPRD, ALK, SMAD4, PTPRT, NTRK3, FLT4, MET, PIK3CA, APC, PDGFRA, CREBBP, ARID1A, ATRX
Column: Table_2.xlsx-Table_S2_Top30_Mutated_Driver_G-Table2_Top30_Mutated_Driver_Genes
Caption: Click here for additional data file

Genes (29): NOTCH4, RB1, KMT2C, EPHA5, PIK3CA, ARID2, MGA, TP53, ATRX, HGF, ARID1A, PTPRD, STK11, RBM10, PTPRT, SMARCA4, CDKN2A, EPHA3, NF1, PIK3CG, ATM, KEAP1, EPHA7, ERBB4, ALK, FAT1, KRAS, SETD2, EGFR
Column: Table_1.xlsx-Table_S1_Top30_Mutated_Genes-Table1_Top30_Mutated_Genes
Caption: mutations and a group with a low number of mutations in lipid metabolism molecules (**Supplementary Table 1**)  The mutation counts of lipid metabolism signaling of NSCLC patients in the TCGA-NSCLC cohort  Click here for additional data file

Paper: PMC8317604
